Paper: PMC12627943
Gene lists read by software from the paper's tables and supplementary files (Rummagene). Names were converted to human gene symbols, whatever the organism studied; row order is not kept.

Column: ddaf131.nxml-Table_3-Nearest_gene
Genes (20): ABCA4, FMN1, SLC35B3, TP63, MAFB, PAX7, SHTN1, FRMD6, FBN2, DCAF4L2, THADA, ARHGEF19, TSBP1, EYA2, ARHGEF18, SPRY2, TRIM9, CHRM2, CYRIA, LHX8
